Source: Rummagene, which extracts columns of genes from supplementary tables. Genes are given as human symbols even where the study used another organism, and not in the table's order.

Genes (8): CCNB1 CDC20 CDK1 FOS PRKCA SMC1A STAT3 VCL
Column: ott-11-3075.nxml--Ensembl_gene_ID; ott-11-3075.nxml--Gene_symbol
Caption: single gene in a PPI network. The top 5% degree genes are listed in **Table 3**  The top 5% hub genes in the PPI networksCDK1CCNB1SMC1ACDC20VCLPRKCAFOSSTAT3

Paper: PMC5975595
